Paper: PMC7953707
Source: Rummagene, which extracts columns of genes from supplementary tables. Genes are given as human symbols even where the study used another organism, and not in the table's order.

Column: 13287_2021_Article_2239.nxml--Target_genes
Caption: normalized all values to the expression level of glyceraldehyde phosphate dehydrogenase (GAPDH) mRNA. Table **1**  The primer sequences of genes in this experimentCOL1A1RUNX2BSPOCNβ-cateninDvl-1LEF-1GAPDH
Genes (6): LEF1 COL1A1 IBSP RUNX2 GAPDH BGLAP
